Paper: PMC5290311
Gene lists read by software from the paper's tables and supplementary files (Rummagene). Names were converted to human gene symbols, whatever the organism studied; row order is not kept.

Column: ncomms14248-s2.xlsx-Supplementary_Dataset_1-Unnamed_1
Caption: Supplementary Dataset 1SNPs associated with PSA levels in KP non-Hispanic white controls and replication studies
Genes (19): NKX3-1, RAI2, ZNF827, PDGFC, TLR4, RRAGB, HNF1B, MMP7, PHF19, JAZF1, VEGFA, KLK3, TBX3, MSMB, FGFR2, SLC45A3, BCL11A, SERPINA3, LMO4

Column: ncomms14248.nxml--Genes
Caption: the 38 lead hits, 27 met the following three criteria and are displayed in **Table 2**  Unconditional genome-wide association study resultsLMO4SLC45A3BCL11AZNF827PDGFCTERT-CLPTM1LVEGFAJAZF1NKX3-18q24/MYCTLR4PHF19COMMD3-BMI1-SPAG6MSMBFGFR2EHF-APIPMMP7TBX3DLEU1SERPINA3GLIS2-TFAP4HNF1BTHEG5KLK3RAI2EIF2S3-KLHL15RRAGB
Genes (6): KLK3, SLC25A37, ZBTB38, TXLNG, ODAD2, KLK2
